Paper: PMC7840153
Gene lists read by software from the paper's tables and supplementary files (Rummagene). Names were converted to human gene symbols, whatever the organism studied; row order is not kept.

Column: v1.xml-Table_3-Gene_name
Genes (12): SOX4 GAPT NPRL3 KMO MMP9 CD9 DNAJA1 GBP6 HERC6 MRAS LGALS2 SGMS2

Column: v1.xml-Table_4-Gene_name
Genes (6): BHLHE40 NETO2 RAB6B AOAH GBP1 GZMA
